Paper: PMC3174279
Source: Rummagene, which extracts columns of genes from supplementary tables. Genes are given as human symbols even where the study used another organism, and not in the table's order.

Column: v1.xml-Table_1-Target
Genes (15): BACH1 BCLAF1 CDK5RAP1 CEBPB GEMIN8 IKBKE LRRC8D MAF1 MICB NFIB NFKBIA RBL2 SNU13 THBS1 ZNF684
